Paper: PMC5987482 (part 15 of 15)
Source: Rummagene, which extracts columns of genes from supplementary tables. Genes are given as human symbols even where the study used another organism, and not in the table's order.

Column: 12864_2018_4810_MOESM4_ESM.xlsx-Intersect-Additional_file_4_Table_S4_Isoform-_and_haplotype_specific_gene_enrichment_of_shared_DEGs_of_CCHCR1_cell_lines
Genes (1603): ANXA3, LYG1, ETV4, MCIDAS, RBP4, TMEM40, ARMC5, SOX18, MAN1C1, CD82, TXNRD3, MEIS3, C14orf39, PDE7B, LRRC4, ARHGAP23, SLC25A34, CACNB1, MDH1B, CRYGS, DLX1, MID1IP1, LY6K, NFKBIZ, CBX8, RFXANK, PLCB3, FRG2C, VEGFC, MAST3, CABCOCO1, POPDC3, BMPR2, PRICKLE2, AP1AR, PPP2R3B, ANKRD9, EPS8L1, SLC44A1, LOXL2, ARAP2, GREB1L, SPACA5, SPRR2E, TBC1D3C, ESYT1, KCNJ14, EML6, SACK1G, LRRC45, ZNF543, HIF3A, CLSTN2, PTGER2, GRB14, BAHCC1, GAS7, SVEP1, ADGRA2, FSIP1, STARD10, NUTM2D, EVA1A, ZNF19, KLF17, FMNL2, CSRP1, SERPINH1, CCDC178, CABP5, SLC5A5, JAG2, FOLR1, LPAR6, FUT5, RDH12, KCTD19, BMP1, FAM124A, SMN1, ZBED1, WNK2, RAET1G, SYT2, SYCE3, WDR27, ROM1, PRR5L, HBZ, SP140L, S100A2, BAGE5, NECTIN1, AQP3, ALX4, GAB3, ZBTB17, MINK1, SLC29A3, SCARA3, ANKS1B, PTN, FGF11, GID4, CCDC159, PDCD4, ASB9, RCL1, ST6GALNAC4, LGSN, PIR, KLHL24, HFE, CNPY1, B3GNT4, GTPBP6, KIFC3, MAP7D2, GPR85, EDN1, FAM20A, FAM50B, TDRD7, BMPER, PI3, FBXO15, S100A6, PJVK, RPL39L, NR4A2, TMEM59L, COL2A1, DCDC1, PDK1, CCDC170, TBC1D3, AZGP1, RAB6C, CTAGE1, NANOS3, SNCG, TMEM45B, IGSF9, GPR83, SLC24A1, SHD, DNAAF6, IRF5, CNTNAP1, SACK1B, LRRC23, PVALB, SLCO1A2, POU5F1, TMEM178A, FHIP1A, TCF7L1, TSPAN2, EML3, PRKAG2, CRAT, DGAT2, ZNF217, CDC42BPB, AMT, CYP8B1, PRX, ADAMTSL1, RCN2, CFAP61, AEBP2, ZNF165, F8A3, LIPT2, SPMIP8, COL25A1, MISO1, CCL28, MGMT, XRRA1, SLC4A8, ZNF662, KLRK1, CDC123, TCN2, FLT3, RSPO3, PIANP, PPP2R5B, PNMT, PALM, C17orf100, NFIX, ZFPM2, BARX2, TBX1, LRP1B, SLC25A52, C10orf67, PDE4B, DYNLT2B, RAB3D, H3C13, MEFV, SLC7A2, NTRK3, SPINK6, SPATA18, VEPH1, GAB2, ZNF821, MMP2, ABHD1, ODF4, PHF2, MOGAT3, DMRT1, CDR2L, CCDC57, PRAME, SYNDIG1, MESP1, MYOZ3, MAGEE1, TRPM1, ST20-MTHFS, NIPAL1, CCNY, PPFIA4, TMCO4, CASKIN1, NHLH2, KLF10, RIMKLA, PDHA2, MAMSTR, TTC9C, GJB7, NEB, CHSY3, GK3, C11orf52, STX11, RNF125, PGAP3, RGS17, KCNG1, PYGO1, IL2RA, GALNT3, TMEM63A, PRR5, CD300LG, ACOT2, MTRF1, CUX2, TMPPE, IRF4, FRMPD2, CD70, AXIN1, ATP8A2, SPDYE1, STX2, NRK, GBP4, SRM, CCZ1B, SH3BGRL3, PLEKHG4B, ARG2, C1QTNF3, PCSK9, SLC39A6, CRISPLD2, CNTNAP2, LRRC25, C19orf73, ITGAL, AKAP19, CASZ1, IDNK, ZC2HC1C, NETO2, CPA4, ARPIN-AP3S2, TAF1L, ECT2L, DKK3, NOTCH3, IGFL3, HOXD1, PRAC2, CFAP70, ZNF296, VMAC, TBX2, DRC12, DNASE1L2, ZNF205, GOLGA6L9, NGEF, CYSRT1, IL1A, TMEM256, CASP4, YY1AP1, IL17RC, SNN, ZNF20, C5orf63, LRRC75A, DOK3, PLEKHA3, SLC14A1, LUM, PTAFR, GMCL1, POTEM, MAOB, DLGAP4, PRRT2, CENPI, UBE2NL, STAB1, MAPKAPK3, LCE1C, PLXND1, PRSS35, H2AC1, FXYD6-FXYD2, KLHL28, SLC9A4, DNAJC4, C1QTNF2, ZNF85, C19orf81, EPSTI1, GBA1, OASL, RGS5, BCAR3, ANKRD1, CSRNP1, RAMP1, TEKT3, CACNA1H, DECR2, SESN3, FCSK, HTR3A, LYPD3, PPID, AGAP9, ZBTB5, WNK4, GNG11, HLA-DRA, BRME1, MYOM3, CPNE9, FABP6, ARC, ZNF671, TRIM6, SDR16C5, COL4A3, NOD1, KCTD13, F2RL2, GPATCH3, TRAM1L1, RBP1, HRC, CPEB3, SPTSSB, HAUS4, STK10, RGMB, DNAJC5G, RAPGEFL1, MIA3, FER1L5, ENO4, TEX15, CCDC87, PCLO, TSSC4, RPUSD4, SLC35E4, SEC14L2, TIGD2, SLC16A7, ADRB1, GRAMD1C, MSANTD3-TMEFF1, ZBTB18, KRT80, ST6GAL2, IL1R1, PRR23C, ERAP1, FBXO25, SYDE2, CORO7, CXCL8, SCAPER, CHST7, POC1B-GALNT4, DGKA, ZNF777, DCHS1, WHR1, BDNF, SLC13A4, KLHL23, ZNF391, PRRT4, DNMBP, CMPK1, ZSCAN31, PLCXD2, ZNF560, FERMT1, KCNC4, LRRC69, GRAMD4, SYPL2, NEK11, ZNF236, CA11, DNAH6, DUSP2, MACROD2, PLAAT1, MUTYH, RGCC, TP53INP2, ENTREP2, FGL2, BMERB1, COG3, FRS3, LRCH2, C9orf40, NXPH2, ANKRD37, FAM184A, CEP15, TMEM41B, ZNF169, ZP3, MVK, MED25, TLR10, PTGES, PRKCH, GATM, FES, MYLK4, TTC19, C9orf43, CRB3, CFD, FFAR2, MAP3K6, APH1B, ZNF559, ALDH3B1, SLC2A14, PXDC1, PLEKHO1, MVB12B, PRDM5, KCNK5, S100A14, CRLF3, SLCO2A1, PSMB8, PPM1M, DPP7, COL27A1, ANXA9, LIMS3, NDRG1, SLC30A10, ARL2, SIPA1, TEDDM1, OLFML2B, PAGE4, GLI4, KANSL1L, CORO1B, SLC2A10, UNC5CL, SRRM5, FAM167A, ANKRD31, ADCK1, USP35, CC2D2B, RADIL, SNAI2, TMEM150A, FAM199X, LIMD2, CPXM1, ARHGAP42, CFAP299, ZNF486, C11orf68, LRRC37A3, ZFP42, RARA, TBC1D16, LY96, BNC1, SH3PXD2B, GLYATL2, CELSR2, GPRASP1, KIAA0513, RHBDF1, MBP, NTRK2, ZNF135, KCNG3, FAM131B, SGPP2, EFCAB5, DSEL, ATXN7L3, DDX60, VSNL1, CANT1, PLEKHG6, KRTAP19-1, SLC36A4, ZIC2, HS3ST3A1, TINAGL1, H2BC14, CDKN2B, CISH, RNASE1, GLIS3, C5orf46, SOCS2, PIWIL2, DNHD1, NKX3-2, ADAM15, CFAP57, PMS2, CD52, PRSS3, HTRA1, PAK5, GSTM2, ATP11B, SLC15A1, RTL10, ICOSLG, SCEL, KLF15, VDR, HSD17B14, SPTLC3, RPS4Y1, ZNF416, TRIM62, LMNTD1, LARGE2, CHGB, PTCH2, PCP4, TMEM86B, TRPC4, TRAF1, LILRB1, HACD1, CXCL17, NAT2, MICAL2, RHOJ, PLEKHA7, NEK10, B4GALNT1, MCF2L2, TMEM200B, CHRNE, RHBDL3, LRCH4, MYCN, SERHL2, C5, CTNND2, TMEM121B, TRIM72, BRIX1, MAGIX, GEMIN2, LRRC3, PHF7, B3GALT4, TMEM130, PES1, MLKL, NAV1, KRT16, SLC2A4, XXYLT1, PCDH20, THBS4, TMEM63C, TMEM191C, NOS3, LTB4R, TCEAL2, GPHRB, LIX1, RIBC2, DAPL1, ZNF395, SMOX, SDC1, TREX1, FBRSL1, EXTL3, RGS9, KLHL21, ZNF860, GBX2, VAX2, USP51, MAP1A, CLMB, PIP5K1B, MAPK8IP1, PF4V1, HMCN1, KCNRG, TMEM184A, NPHP3, RASAL1, SYNPO2L, FANK1, DENND2A, INHBE, TAP2, ABCA7, SIM1, ACER2, EFNA3, VIPR2, TSPAN11, ST6GALNAC3, C20orf204, E2F8, ADRA2A, SPACA9, FJX1, TMC6, EEF1AKMT3, LMO7, P2RX5, STON1-GTF2A1L, SERPINB8, LEPROT, ADAMTS16, USP2, EPPIN, PACSIN3, CYP2S1, TNR, PCDH11Y, GNRH1, PGBD3, NAAA, NEURL2, MSH5, NR5A2, PML, SCN3B, TOX, ARSG, CCDC71L, PCDHGB5, PRSS53, NME5, IMPA2, DUSP7, RARG, KLLN, TNFRSF25, ANKRD23, DAPP1, NPAS3, AIPL1, ACTBL2, FAM81A, BEX5, ATP6V1B1, MED15, CCK, HPCAL1, RTKN, NRXN3, SEPTIN4, NOCT, CORIN, PHLDB2, AIRE, ZDHHC5, CYB561D1, HIGD2B, CDK18, MEI1, GPRIN1, ENOX1, CD99L2, SYCE2, FAM110B, SPSB4, NAP1L2, SCN9A, IFFO2, DMRT2, PRDM7, CYP7B1, LGALS1, AGER, NPPC, ARHGAP27, PCDHA9, ZNF83, ANK1, HAAO, TRADD, KIF5A, SH2D5, RARB, ZFPM1, SMCO4, RBM43, HLA-DPB1, CNGA1, CNTFR, GFRAL, NOXA1, SCN8A, NT5E, KRT6A, AKAP5, SMTNL2, ADH4, BRSK1, CLEC7A, AKR1D1, ARHGEF35, GDF9, EFNB3, KLB, HCAR1, SLC25A45, NGDN, RIMBP3B, MPP2, RHD, NEFM, ZNF681, ASB16, GAL3ST4, FGFBP1, IRS4, FGD4, NR4A3, LEKR1, GJA3, SLC45A3, TRPS1, CNTN1, ZNF878, MAP3K14, PNPT1, NEIL2, CFAP65, CNTNAP3B, POU2F2, KLHL11, BGN, PRDM14, SLC16A13, DISC1, TRIM55, AP1M2, CCDC9, DYRK3, CRY2, FSD1L, ZNF80, ZNF160, MAPK7, SCG3, ZNF79, TLX3, AGAP4, TTC21A, AP3B2, UBALD1, HHIP, AREG, ENPP6, AHDC1, SATB1, NBPF11, CLUL1, ZNF91, ABCG1, LMO2, CPNE7, HAGHL, B4GALT6, EPHA6, LACTB, HACD4, ACSS1, ADHFE1, CUL5, PAK3, PIDD1, APOL2, NSMF, TLCD4-RWDD3, PLXNC1, SPNS2, NKX2-3, ZKSCAN4, CXCL5, SHROOM4, JDP2, NEK3, CRPPA, NDST3, MAMLD1, HCFC1R1, PEAK3, C8orf34, FBLN7, PPP1R26, CCN1, PTGS2, ZNF600, GPC6, DSG1, ZNF687, GABRE, RGPD6, PDGFRA, GMIP, TMEM169, NOTCH4, ABAT, HCN2, BASP1, ZNF667, RAB26, ARHGEF19, RYR1, ZNF813, IL12A, MTMR11, IRS2, PAQR9, NR6A1, GPR137C, PHRF1, FCGBP, DPY19L1, ARHGAP20, ALDH1L2, PRKCD, MBD5, MMP19, ADPRH, NOL3, APOBEC3F, GCC1, TMEM119, FOXD3, CAPN5, TMEM92, YAP1, APOBEC3B, WDR97, C1orf53, PDE6B, PCDH10, TMC7, ALS2CL, NMI, ZNF354C, OXTR, FAM43A, SHISAL1, RAVER1, KCNH6, RAB30, ZNF572, UBE2L6, PLPPR2, GRIK4, BOLA2, FBXL16, ZNF677, ZGLP1, DDN, KCNJ5, ZNF335, B3GNT9, ADORA1, CCNO, RAB33A, FIZ1, ANKMY1, TMC5, ZMYND10, ECM1, MAP6, ADAP1, MCRIP2, GPHA2, SEC24B, LMTK1, ANKAR, PLCD1, TVP23A, INHBB, SLC1A1, TBXT, KRT1, NECTIN4, TRPM3, CRABP2, ZDHHC12, POU6F1, CYP2U1, SLC9B1, SNTG2, NEU3, PRR27, GPR39, CEP350, ULBP3, SACK1H, CYP1A1, IGFBP3, SHF, LGALS7, ZFYVE27, BCL3, TMEM176B, AGMO, SYCP2, NRBP2, DNAJB5, PLAAT2, IL20RB, SLC10A4, MYPN, CARD9, DENND6B, ACVR1C, FGD3, SLAMF6, CDK8, SORCS1, LMOD1, DNAAF4, CLDN7, PROCA1, GPR173, GALNT14, LMO1, KCNN3, DOLK, NRGN, IRF2, BHLHE40, ACE, MTCL3, CBX7, C11orf24, FXYD3, SAMD13, MINAR1, R3HDML, NRSN1, HCN3, MYL5, TCEA2, KIAA1958, PRSS8, INS-IGF2, CYRIA, NOS1, ADSS1, NCCRP1, CRYAB, GABBR2, DDX41, PRIMA1, ZFAND3, NOG, NECAB3, ETAA1, GASK1A, ZDHHC14, ZNF484, RFNG, ZNF408, PUDP, APOBEC3G, ADRA1B, TNFSF10, PAOX, TSPAN4, ZNF341, BBC3, MKX, P2RX7, TLE6, EPB41L1, BAG4, SIX2, ACACB, IKZF5, ANXA8L1, ZNF334, MEX3D, FOSL2, FITM2, NRG4, TRPA1, PDCD6IP, E4F1, PPP1R16A, MAPK15, PALM2AKAP2, NOA1, RIGI, MRC2, MYOF, ZBTB8B, HECW2, RAB39A, STX6, ARHGDIG, NLRC5, RNF180, LDB3, HIBADH, TLN2, TERF2, ZNF287, MPIG6B, TSEN15, ZNF420, TTLL3, KLF7, RAB40AL, CEP85L, FBXO41, HNRNPUL2, PDSS2, ADORA2A, PREX1, HSD11B2, BEAN1, NLRP8, FGF23, IMPDH1, ASMT, PACRGL, RSPH9, UBTD1, SNX33, STAT6, AK7, OPTN, IGSF11, RNF207, EGF, ACD, CRYM, ZNF202, ROCK1, ISLR2, FOXE1, NR3C2, ZNF423, TAS2R20, ZNF439, UBN1, ADAMTS1, PDZRN3, NMNAT3, DHRS9, TMCC2, USP20, FAM120C, HMGCLL1, ZNF688, AMY2B, CD44, ATXN7L1, CRYGD, UTP15, LRCH3, S100A7, NPC1L1, LCE1D, TMEM102, ARHGAP31, PCSK1, WDR73, TGFBI, ACAD10, LRP5, ZNF653, PARP3, PLAC1, CALHM1, MAPK4, CYBB, TLR3, ZNF256, ZNF292, DGKQ, CDH6, ABTB2, RASSF2, APBA1, ERBB4, LAX1, PGR, FAM78A, KLHL4, PMFBP1, SLC66A2, TRPM4, NSD3, HSPA1L, FAM133A, DENND4C, LTBP4, THEM6, GHR, REPS2, INVS, WDR53, SLC24A2, PORCN, CDS1, SERPINE1, BRICD5, PDE1B, MAPRE3, BARX1, NAA35, CASP8, ADARB1, PGF, RAB42, LDLRAD3, RILP, ARMC10, SRL, ZSCAN2, INO80, SLC27A3, OLIG2, EPB41L4A, SLC7A6OS, PLLP, PRICKLE3, CCDC73, SLC43A2, ZNF185, RNF144A, CCT5, CIMAP3, GGTLC2, SCUBE2, NDNF, TMEM63B, XAF1, TIPARP, DOHH, CCNI2, ST6GALNAC5, CSF2RA, TMEM81, PELI3, NPAP1, SHC3, C2orf81, SOX13, AMOT, BARHL2, PACSIN1, FAM156B, FBXO34, ZNF460, SLC7A3, FN1, LOXL1, DNAJC14, PBX4, CAND2, RAD52, DUSP28, SLA2, AMDHD2, WNT11, KCNH2, PCDH1, ABCA9, NAGPA, NUPR1, CELSR3, MAP4K2, FOS, PPIP5K1, SLC26A4, CTSO, FOXD4L3, GLB1L, MNMIP1, DENND3, COL26A1, RAB43, TEX22, MRO, GARIN5A, CSGALNACT1, ZNF816-ZNF321P, UBQLN2, MYZAP, SERTAD2, PTPRM, PLEC, CYP26A1, FBXW5, SYNGAP1, MGAT5B, TMEM263, LOXL3, MOB3C, HLF, ARFRP1, FREM1, BMF, SEMA6C, CR1L, TAT, PLEKHG5, LPAR2, LRRFIP2, PLEK2, IGSF8, GPHRA, CCDC106, RFX1, GSDMD, TPRG1, TNC, ZNF333, TOP6BL, MYC, IKZF3, ZNF208, RIBC1, PLA2G4E, DAAM2, ZNF737, STARD3, ALG1L2, NUGGC, G6PC2, HYAL4, PGBDF, ZFHX2, KRT6B, KCNK2, TBKBP1, MOB3A, KCNE3, RAB19, SHANK3, POSTN, ARHGEF10, MYL9, ZNF554, SAMD1, BSPRY, SPSB1, SLC39A1, AMER1, TMEM266, FFAR4, FKBP15, ACOT4, RCN3, PDE8A, ZNF792, LONRF3, SMIM5, SNU13, MAOA, KCNQ2, PRRT1, STXBP1, RDH16, M1AP, HSD11B1L, DDIAS, TDRD6, GCNA, TMEM100, VN1R2, WT1, PHYHIPL, CDK3, PCOLCE, SIK1, DGKB, PODXL, SLC5A6, GOLT1A, HNMT, CERS1, TSPAN1, CFAP53, AGBL2, CKLF, PLA2G4B, SYDE1, FGF5, SFRP5, ZNF747, COQ8A, PPIAL4F, WDR72, MYLK, CDHR3, OLIG1, C1orf159, ACADS, EDNRA, VPS9D1, GXYLT2, TMEM86A, DNER, RAX, KPLCE, LAYN, HACD2, H3C4, CGREF1, GAP43, ATP6V1C2, LRRC20, EDNRB, IKBKE, ITGAX, CLIC5, TCP11L2, DORIP1, ST6GALNAC2, ZNF862, BAIAP3, SNED1, RAD9B, TESMIN, ADAM19, FBXL8, SFRP2, ZNF276, BIN3, ACTN2, ZBTB47, DPF1, ELOVL4, GP6, SAP30L, FUT2, NLRP3, MMP15, IGSF10, IL22RA1, CCDC180, MAP1LC3A, ZNF117, XYLB, SOX5, ARHGAP24, AFAP1, PHLDB3, PXN, NOL4, TCFL5, TFDP3, OSBP, CHMP6, PTK2B, HOXD9, HYDIN, ANKRD20A1, ZFR2, PGP, TGFA, DNAAF3, ZNF385C, PWWP3B, HCN1, ZNF502, SLC38A3, RAB3C, DAPK2, GTF2IRD2, SORBS1, ZFP41, ADCY9, HSPB8, KRTAP21-2, UTY, CALML4, VAX1, KRTCAP3, SLC9A2, SNTB1, ZNF816, GRHL3, CDX2, SLPI, SPTBN2, CERKL, ZNF253, NIPSNAP3B, FER, KCNA7, TNFAIP3, RGS7, ZNF440, NPAS2, C8orf58, CNN2, SYNJ2, BMP3, MX1, HOPX, KLHL3, F8A1, HK2, AKNA, MAP1S, GALNT12, SAMTOR, RRAS, GPAM, B3GAT1, ANO8, ZNF844, SFRP4, CFAP20DC, CIITA, TAFA5, IGDCC3, VAMP5, PTPMT1, ST8SIA6, ARHGAP17, CNST, SCARF2, CDR2, WFDC8, TAB2, ALPP, KCNIP3, MPL, SHISA4, CFAP221, DKKL1, RANBP3L, BTBD8, PRADC1, PPIAL4D, TLR5, USP6NL, PARP12, MLH3, DYNLRB2, CEACAM8, FAM156A, DYNLL2, YTHDC1, EGFL7, RBM3, CNTN4, PPEF2, PDK4, TNFAIP2, PCSK4, SCNN1D, CARM1, COL7A1, ERP44, TLL2, MAGEB10, PCK1, TIGD4, MCAT, FMO4, DNAJC25, ZER1, ENTREP1, IGFBP4, ZNF563, ZNF500, CHRNA10, ABHD17A, MAPK8, CDH4, GFI1, RUNX1, PSTK, FNDC1, PRKN, IMPDH2, FSTL4, ITGA9, TPPP, TASL, OLFM2, INCA1, CCNA1, ZBTB46, ADCY7, TCHH, CXCL1, KLHL6, LRIG1, UNC79, DOC2A, HMX2, CLCN5, FILIP1L, FAM151B, SLC44A4, ANKDD1A, FAM110C, WTIP, KCNQ5, PLCB2, ZNF497, PLXNA4, ECHDC3, SLC30A4, USP9Y, OXCT1, ITPRID1, DYNLT2, RHBDL2, ANKRD42, COLQ, KIAA0319, HCST, DLX2, ELSPBP1, ZNF583, SYT16, LIF, SLC27A6, ZSCAN4, NIPSNAP2, OCEL1, TXNDC11, SLC7A14, LCE2C, LSAMP, CDH1, ASB13, CFAP95, EPHX2, PRICKLE4, H3C11, PIERCE1, KRT2, FAM149A, PRPH, MET
